Paper: PMC12807891
Gene lists read by software from the paper's tables and supplementary files (Rummagene). Names were converted to human gene symbols, whatever the organism studied; row order is not kept.

Column: fonc-15-1694116.nxml-Table_1-Primer_name
Genes (9): ASPHD1 GAPDH GFAP MAP2 OLIG2 RBFOX3 SOX2 SYP TUBB3
